Paper: PMC10563215
Source: Rummagene, which extracts columns of genes from supplementary tables. Genes are given as human symbols even where the study used another organism, and not in the table's order.

Column: 12985_2023_2200_MOESM7_ESM.xlsx-Proteins_of_PPI_network-Gene_name
Caption: Additional file 7: Tables S5. The identified acetylated proteins used for PPI
Genes (118): ACACA, ACAT1, ACO2, ATP5F1A, BRD1, CANX, CCT2, CCT3, CCT4, CCT5, CCT6A, CCT7, CCT8, COPB1, CS, CSE1L, CTPS1, DDX23, DDX39A, DDX39B, DDX5, DHX15, DLD, DNMT1, EEF1A1, EEF1G, EEF2, EIF3C, EIF4A1, ENO1, EP300, EPRS1, ERH, FASN, FBL, FKBP4, GLS, H2BC3, HADH, HDLBP, HMGCL, HNRNPA2B1, HNRNPD, HNRNPDL, HNRNPH1, HNRNPH3, HNRNPM, HNRNPR, HSP90AB1, HSP90B1, HSPA5, HSPA8, HSPA9, HSPD1, HYOU1, KHDRBS1, KPNB1, MACROH2A1, MCM2, MDH2, MRPL1, MRPL12, MRPL15, NASP, NCBP1, NUCLEOLIN, P4HB, PABPC1, PDHB, PDIA3, PDIA4, PDIA6, PRPF19, PRPF8, PSMA4, PSMA5, PSMA7, PSMB3, PSMC5, PSMD11, PSMD13, PTBP1, RACK1, RBBP7, RBM25, RPN1, RPS14, RPS15, RPS19, RPS27A, RPS3, RPS4X, RUVBL2, SERPINH1, SFPQ, SNRNP200, SNRNP70, SNRPA, SNRPD2, SOD2, SRSF7, SSB, SSRP1, STAT1, STIP1, SUPT16H, SYNCRIP, TCP1, TIMM44, TPI1, TRAP1, TRIM28, TSFM, TUFM, UBA1, VCP, VDAC2, VDAC3

Column: 12985_2023_2200_MOESM4_ESM.xlsx-infectedvscontrol-Gene_name
Caption: all identified proteins with differentially acetylated sites (Fig. 6 & Additional file 6: Table **S4**)  Additional file 4: Tables S2. Summary of differentially quantified acetylated sites and proteins in different groups
Genes (229): ACACA, ACAD9, ACAT1, ACO2, ACOT9, ACTR3, AKR1B1, ALDH1A1, ANO10, ANXA1, ANXA11, ANXA4, ANXA5, AP2M1, AP3D1, ARHGAP1, ARPC2, ATP5F1A, BCAP31, BRD1, BSG, BZW2, CALU, CANX, CAT, CCT2, CCT3, CCT4, CCT5, CCT6A, CCT7, CCT8, CLIC1, CLIC4, COPA, COPB1, COPE, CORO1C, CPNE3, CPOX, CS, CSE1L, CSRP1, CTPS1, CYP3A5, DDX23, DDX39A, DDX39B, DDX5, DDX6, DHX15, DHX9, DLD, DNMT1, DOCK7, EEA1, EEF1A1, EEF1G, EEF2, EFHD2, EHHADH, EIF3C, EIF4A1, ENO1, EP300, EPRS1, ERH, ERP44, EZR, FASN, FBL, FKBP4, FLNA, FLNC, GLS, GPAT3, H1-5, H2BC3, HADH, HADHA, HDLBP, HKDC1, HMGCL, HNRNPA2B1, HNRNPD, HNRNPDL, HNRNPH1, HNRNPH3, HNRNPM, HNRNPR, HP1BP3, HSD17B10, HSD17B12, HSP90AB1, HSP90B1, HSPA5, HSPA8, HSPA9, HSPD1, HYOU1, ILK, KHDRBS1, KPNB1, KTN1, LGALS1, LGALS3, LIG3, LMNB1, LMNB2, LRPPRC, LRRC59, MACROH2A1, MCM2, MCM3, MCM4, MCM5, MCM6, MDH2, MEAF6, MECR, MRPL1, MRPL12, MRPL15, MTHFD2, MTPN, MYH10, NASP, NCBP1, NEMF, NME2, NPC2, NPEPPS, NSF, NUCB2, NUCLEOLIN, P4HB, PABPC1, PARK7, PBRM1, PCBP3, PDHB, PDIA3, PDIA4, PDIA6, PGAM5, PITRM1, PLEC, PPIA, PPM1G, PPP2R1A, PRDX1, PREPL, PRKDC, PRPF19, PRPF8, PSMA4, PSMA5, PSMA7, PSMB3, PSMC5, PSMD11, PSMD13, PTBP1, PTK7, RACK1, RANGAP1, RBBP7, RBM25, RHOG, RPN1, RPS14, RPS15, RPS19, RPS27A, RPS3, RPS4X, RRBP1, RSF1, RUVBL2, SAFB, SDF2, SEMA7A, SEPTIN9, SERPINH1, SFPQ, SHMT2, SLC3A2, SLIRP, SMC2, SMC3, SNRNP200, SNRNP70, SNRPA, SNRPD2, SOD2, SQSTM1, SRSF7, SSB, SSRP1, STAT1, STIP1, SUGP2, SUPT16H, SYNCRIP, SYNE2, TBL2, TCP1, TECR, TIMM44, TKT, TPI1, TRAP1, TRIM28, TSFM, TUFM, UBA1, UGDH, UGGT1, UGGT2, URB1, VAPA, VCP, VDAC2, VDAC3, VIM, XRCC5, XRCC6, YWHAE, YWHAZ

Column: 12985_2023_2200_MOESM3_ESM.xlsx-Quantified_Sites-Unnamed_4
Caption: molecular function, subcellular localization, and COG/KOG categories (Fig. 4 & Additional file 5: Table **S3**)  Additional file 3: Tables S1. Quantitative acetylated sites on proteins
Genes (1120): A1CF, AASDHPPT, ABCA6, ABCB8, ABCC4, ABCF1, ABR, ACAA2, ACACA, ACAD11, ACAD9, ACADM, ACAT1, ACBD3, ACLY, ACO2, ACOT7, ACOT8, ACOT9, ACOX1, ACSL3, ACSS2, ACTC1, ACTG2, ACTN1, ACTN4, ACTR2, ACTR3, ACTR6, ADAR, ADH5, ADRM1, AFF4, AFG3L2, AGK, AGPS, AHCY, AHNAK, AHSA1, AIFM1, AIMP1, AK2, AKAP8L, AKR1A1, AKR1B1, AKR7A2, ALDH18A1, ALDH1A1, ALDH1B1, ALDH3A2, ALDH6A1, ALDH9A1, ALG2, ALPL, ANAPC10, ANAPC7, ANKFY1, ANO10, ANXA1, ANXA11, ANXA4, ANXA5, ANXA6, ANXA7, AP1G1, AP1M1, AP2B1, AP2M1, AP3D1, API5, APLF, APOB, ARHGAP1, ARID3B, ARL11, ARL6IP5, ARPC2, ARPC4, ARPC5, ASCC3, ATF2, ATG3, ATL3, ATOH1, ATP1A1, ATP1A4, ATP1B1, ATP1B3, ATP2A1, ATP2B1, ATP2B3, ATP2B4, ATP5F1A, ATP5F1B, ATP5F1C, ATP5F1E, ATP5PB, ATP5PF, ATP6V0D1, ATP6V1A, ATP6V1B2, ATXN10, BANP, BAZ1B, BAZ2B, BCAP31, BCAS1, BCAS2, BCKDK, BLVRA, BPNT1, BPNT2, BRD1, BRD2, BRD3, BRD4, BRD8, BRI3BP, BRPF3, BSG, BUB3, BZW1, BZW2, C1GALT1, C1QBP, CACYBP, CALD1, CALM1, CALR, CALU, CAND1, CANX, CAPN2, CAPNS1, CAPZA1, CAPZA2, CAPZB, CARM1, CARS1, CARS2, CASD1, CAT, CBR1, CBR4, CBX1, CBX3, CBX5, CCAR2, CCDC170, CCDC47, CCT2, CCT3, CCT4, CCT5, CCT6A, CCT7, CCT8, CD2BP2, CDC23, CDC27, CDC37, CDC42, CDC5L, CDK7, CDK9, CDS2, CEP55, CFL2, CHAMP1, CHD7, CHP1, CISD2, CISD3, CKAP4, CKAP5, CLASP1, CLIC1, CLIC4, CLPB, CLPP, CLPTM1, CLTA, CLTB, CLTCL1, CMAS, CMPK1, CNKSR1, CNN1, CNN3, CNOT10, CNP, COA7, COL6A1, COLGALT1, COPA, COPB1, COPB2, COPE, COPZ1, CORO1C, CORO6, COX4I1, CPNE3, CPOX, CPSF1, CREBBP, CRLF3, CRYAB, CS, CSDE1, CSE1L, CSRP1, CTH, CTNNA1, CTNNB1, CTNND1, CTPS1, CUL1, CUL3, CUL4A, CYB5A, CYB5B, CYB5R1, CYB5R3, CYBC1, CYP3A5, CYP51A1, DAP3, DARS1, DARS2, DAZAP1, DBN1, DCPH1, DCPS, DCXR, DDB1, DDB2, DDOST, DDX1, DDX17, DDX18, DDX21, DDX23, DDX39A, DDX39B, DDX47, DDX5, DDX51, DDX54, DDX6, DECR1, DEGS1, DENND5B, DFFA, DHCR7, DHFR, DHRS1, DHX15, DHX9, DIS3, DKC1, DLD, DLEC1, DMAP1, DNAJA1, DNAJB14, DNAJC10, DNAJC11, DNAJC3, DNMBP, DNMT1, DOCK7, DPYD, DPYSL3, DRC9, DYNC1H1, EBNA1BP2, ECHS1, ECSIT, EEA1, EEF1A1, EEF1A2, EEF1D, EEF1G, EEF2, EFHD2, EFTUD2, EGFLAM, EHHADH, EIF1AX, EIF1AY, EIF2B1, EIF2S1, EIF3A, EIF3B, EIF3C, EIF3E, EIF3I, EIF3L, EIF3M, EIF4A1, EIF4E, EIF4G1, EIF4G2, EIF4H, EIF5A2, ELAVL1, EMC3, EMC6, EMC7, ENO1, ENO3, EP300, EPB41L1, EPB41L2, EPB41L3, EPRS1, ERGIC1, ERH, ERLIN2, ERO1A, ERP29, ERP44, ESYT1, ESYT2, ETFA, EVC, EWSR1, EXOSC3, EZR, FAF2, FAM193A, FARS2, FASN, FASTKD2, FBL, FBXW4, FECH, FEN1, FH, FKBP2, FKBP4, FLNA, FLNC, FN1, FTH1, FTSJ3, FUBP1, G3BP1, G6PD, GADD45GIP1, GALNT2, GANAB, GAR1, GARNL3, GART, GCN1, GDI1, GDI2, GDPD1, GFAP, GFM1, GFPT1, GGA3, GGNBP2, GHITM, GLO1, GLS, GMPR, GMPR2, GMPS, GNA13, GNA14, GNAI1, GNAI2, GNB1, GOLIM4, GOLPH3, GOLT1B, GOSR1, GOT2, GPAT3, GPC4, GPI, GRB2, GRIPAP1, GRPEL1, GRWD1, GSC, GSPT2, GSTK1, GTF2F1, GTF2I, GTF3C4, GZF1, H1-0, H1-10, H1-3, H1-4, H1-5, H2AC14, H2AJ, H2AX, H2AZ2, H2BC14, H2BC17, H2BC18, H2BC26, H2BC3, H3-3B, HADH, HADHA, HADHB, HARS1, HARS2, HCFC1, HDAC2, HDHD3, HDHD5, HDLBP, HEATR6, HEBP1, HECTD1, HINT1, HINT2, HK1, HK2, HKDC1, HM13, HMBS, HMGCL, HNRNPA1, HNRNPA2B1, HNRNPC, HNRNPD, HNRNPDL, HNRNPH1, HNRNPH3, HNRNPL, HNRNPM, HNRNPR, HNRNPU, HNRNPUL1, HP1BP3, HPRT1, HSD17B10, HSD17B12, HSD17B2, HSD17B4, HSDL2, HSP90AB1, HSP90B1, HSPA2, HSPA4, HSPA4L, HSPA5, HSPA8, HSPA9, HSPB1, HSPD1, HSPG2, HYOU1, IARS1, IARS2, IDH1, IDH2, IDH3B, IFI16, IFNAR1, IGF2BP2, IGSF3, IKBIP, IL1RAP, ILF3, ILK, IMMT, INF2, ING4, ING5, IPO5, IPO7, IQGAP1, IRAG1, ITGA3, ITGAV, ITPR3, IWS1, JADE1, JADE2, JADE3, KAT6A, KAT8, KDM1A, KHDRBS1, KHDRBS3, KHSRP, KIF20B, KIF27, KIF5B, KIF5C, KIF9, KLHL13, KNL1, KNOP1, KPNB1, KRR1, KTN1, LACTB, LACTB2, LAP3, LARP7, LARS1, LDHB, LEKR1, LETM1, LGALS1, LGALS3, LIG3, LIMK2, LMAN1, LMNA, LMNB1, LMNB2, LOC102724594, LONP1, LRP2BP, LRPAP1, LRPPRC, LRRC59, LSS, LTA4H, MACROH2A1, MACROH2A2, MAGOH, MAN2B1, MANF, MAP2K1, MAT2A, MCCC1, MCM2, MCM3, MCM4, MCM5, MCM6, MCM7, MCUB, MDH1, MDH2, ME2, MEAF6, MECP2, MECR, METTL15, MIF, MKI67, MLLT1, MORC3, MORC4, MPZL3, MRPL1, MRPL12, MRPL15, MRPL27, MRPL3, MRPL37, MRPL40, MRPL42, MRPL46, MRPL9, MRPS10, MRPS15, MRPS22, MRPS23, MRPS25, MRPS35, MRPS6, MRPS7, MSH2, MSL1, MSMO1, MSN, MTERF3, MTHFD1, MTHFD1L, MTHFD2, MTPN, MTREX, MTUS2, MTX3, MYBBP1A, MYC, MYEF2, MYH10, MYH9, MYL12A, MYO1B, MYOF, NAA11, NAA16, NAA30, NAA50, NANS, NAP1L4, NARS1, NASP, NAXE, NCAM1, NCAPD3, NCBP1, NCBP2, NCKAP5, NCOR2, NDUFA10, NDUFA6, NDUFA8, NDUFAB1, NDUFAF4, NDUFS2, NDUFS3, NDUFS4, NDUFS8, NEB, NEIL2, NEMF, NFE2L3, NHP2, NIF3L1, NME1, NME2, NMT2, NOLC1, NOP2, NOP56, NPC2, NPEPPS, NPLOC4, NQO1, NRBP1, NRG1, NSD3, NSF, NSUN2, NT5C3A, NT5DC3, NTRK3, NUCB1, NUCB2, NUCLEOLIN, NUDC, NUDCD3, NUDT21, NUMA1, NUP188, NUP43, NUP85, NUP88, NUP93, OAT, OCIAD1, OCIAD2, ODR4, OGDH, OTUB1, P4HA1, P4HB, PABPC1, PABPC4, PABPN1L, PAK1IP1, PARK7, PARP1, PAWR, PBRM1, PCBP3, PCID2, PCK1, PCM1, PCNA, PCYOX1, PDCD11, PDCD5, PDCD6IP, PDHA2, PDHB, PDHX, PDIA3, PDIA4, PDIA6, PDPK1, PDS5A, PES1, PEX5, PFKL, PFN1, PGAM5, PGD, PGLS, PGRMC1, PGRMC2, PHB2, PHF5A, PHF6, PHGDH, PHIP, PHLDB2, PHYH, PIAS4, PICALM, PIP4K2A, PIP4K2B, PIP4K2C, PIR, PITRM1, PLEC, PLEKHH2, PLOD3, PNMT, PNPT1, POFUT2, POGLUT2, POGLUT3, POGZ, POLDIP2, PON2, POR, PPAT, PPIA, PPIC, PPIF, PPM1B, PPM1G, PPP1CB, PPP1CC, PPP1R12A, PPP1R9A, PPP2R1A, PRDX1, PRDX3, PRDX6, PREPL, PRKAR1A, PRKCA, PRKDC, PRMT1, PRP4K, PRPF19, PRPF40A, PRPF8, PRRC1, PSAT1, PSIP1, PSMA2, PSMA3, PSMA4, PSMA5, PSMA6, PSMA7, PSMB1, PSMB2, PSMB3, PSMB5, PSMB7, PSMC2, PSMC3, PSMC4, PSMC5, PSMC6, PSMD1, PSMD11, PSMD12, PSMD13, PSMD14, PSMD2, PSMD3, PSMD7, PSMD8, PSME2, PTBP1, PTBP3, PTCD2, PTGES2, PTK7, PTPA, PTPN11, PTRH2, PUF60, PUM3, PUS1, PXYLP1, PYCR1, PYGL, QNG1, RAB11A, RAB13, RAB1B, RAB21, RAB23, RAB5B, RAB5C, RAB9A, RABL3, RAC3, RACK1, RAE1, RALY, RANBP1, RANGAP1, RAP1B, RARS1, RARS2, RAVER1, RBBP6, RBBP7, RBM25, RBM4B, RDX, REEP5, RER1, RFC5, RGS3, RHOC, RHOG, RINT1, RNF40, RO60, ROCK1, RPA3, RPL10A, RPL14, RPL18A, RPL19, RPL27, RPL8, RPLP0, RPN1, RPN2, RPS14, RPS15, RPS16, RPS19, RPS21, RPS27A, RPS3, RPS3A, RPS4X, RPS7, RPSA, RRAS2, RRBP1, RRM1, RRP7A, RSF1, RSL1D1, RTCA, RTRAF, RUFY3, RUVBL1, RUVBL2, S100A16, S100A2, S100A6, SACM1L, SACS, SAFB, SAR1B, SARNP, SART3, SBDS, SCAF4, SCAI, SCP2, SDF2, SEC22B, SEC31A, SEC63, SEH1L, SEMA7A, SEPTIN11, SEPTIN7, SEPTIN8, SEPTIN9, SERPINA1, SERPINE1, SERPINH1, SETSIP, SF1, SF3A1, SF3A3, SF3B1, SF3B2, SF3B3, SF3B6, SFPQ, SGPL1, SH2D3A, SH3BGRL3, SHMT2, SIN3A, SLC12A1, SLC16A4, SLC17A6, SLC25A11, SLC25A12, SLC25A13, SLC25A24, SLC25A3, SLC25A4, SLC25A5, SLC25A6, SLC2A1, SLC3A2, SLIRP, SLTM, SMAD4, SMARCA1, SMARCA5, SMARCC2, SMC1A, SMC2, SMC3, SMC4, SMCHD1, SMG1, SMPD4, SND1, SNRNP200, SNRNP70, SNRPA, SNRPB, SNRPB2, SNRPD2, SNRPD3, SNX1, SNX2, SNX6, SOD2, SPATA1, SPCS2, SPCS3, SPTAN1, SPTBN1, SPTLC1, SPTLC2, SPTY2D1, SQSTM1, SRP54, SRPRA, SRPRB, SRSF1, SRSF2, SRSF7, SRSF9, SSB, SSBP1, SSR2, SSRP1, ST13, STAG1, STAG2, STAT1, STAT3, STIP1, STOML2, STRAP, STT3A, STX3, SUCLG1, SUCLG2, SUGP2, SUN2, SUPT16H, SURF4, SUSD6, SUV39H2, SUZ12, SYNCRIP, SYNE1, SYNE2, TADA3, TAF15, TAF3, TAF6, TAGLN2, TALDO1, TARS1, TBC1D31, TBC1D5, TBL2, TCERG1, TCOF1, TCP1, TECR, TESK2, TET1, TEX10, TEX9, TFRC, TGM2, THEM6, THOC1, THOC3, THOC5, THYN1, TIAM1, TIMCC, TIMM44, TKT, TLN1, TM9SF2, TM9SF3, TMED10, TMED2, TMED4, TMED5, TMEM177, TMEM43, TMEM70, TMTC3, TNIP1, TNPO1, TOP1, TOP2A, TOR1AIP1, TP53BP1, TPI1, TPM1, TPPP, TPR, TRA2B, TRAP1, TRAPPC13, TRIM25, TRIM28, TRIM33, TRIP12, TRMT13, TSFM, TSN, TUBA1C, TUBB, TUFM, TWF1, TXLNG, TXN2, TXNDC17, TXNDC5, U2AF2, U2SURP, UBA1, UBE2H, UBE2I, UBE2K, UBE2M, UCHL1, UCHL5, UFL1, UGDH, UGGT1, UGGT2, UHRF2, UNC45A, UQCRC1, UQCRFS1, URB1, USF3, USO1, USP14, USP7, USP9X, UTP11, UTP15, UTP20, UTRN, VAMP7, VAPA, VAPB, VAT1, VCL, VCP, VDAC1, VDAC2, VDAC3, VEGFA, VIM, VPS26A, VPS53, VRK1, WARS1, WDHD1, WDR1, WDR3, WFS1, WRNIP1, XPC, XPO1, XPOT, XRCC5, XRCC6, XRN1, XRN2, YARS1, YARS2, YBX3, YEATS4, YTHDF2, YWHAB, YWHAE, YWHAG, YWHAH, YWHAQ, YWHAZ, YY1, ZC3HAV1L, ZMIZ1, ZMPSTE24, ZMYM2, ZMYM3, ZNF207, ZNF804B, ZW10
